Paper: PMC7221091 (part 7 of 7)
Gene lists read by software from the paper's tables and supplementary files (Rummagene). Names were converted to human gene symbols, whatever the organism studied; row order is not kept.

Column: mmc6.xlsx-XChromosome-Unnamed_139
Caption: 1, indicating that primed hPSCs harbor an upregulated active X chromosome (Figure 4A and **Table S5**)  Table S5. RPKM of X-Linked and Autosomal Genes Used for X:A Ratio Analysis, Related to Figure 4
Genes (141): TCEAL8 PLS3 TSPAN6 ARMCX2 HCCS PQBP1 GDI1 PDZD11 NDUFB11 PJA1 ARMCX1 VMA21 RBBP7 PBDC1 EMD ZMYM3 STEEP1 RLIM BEX2 CSTF2 GPKOW SLC35A2 SMIM10 PIGA MAGED2 MOSPD1 ZBTB33 OTUD5 NAA10 ATP6AP2 ZXDB UBE2A ELK1 CCNQ UXT PSMD10 MMGT1 PGRMC1 FTSJ1 BEX3 IGBP1 XIAP PIM2 NONO TCEAL4 TCEAL9 AIFM1 FAM133A ZDHHC9 LUZP4 ARAF UBL4A HSD17B10 LAGE3 TSPYL2 RPL39 SAT1 MCTS1 PRDX4 ARMCX3 ITM2A C1GALT1C1 DDX53 ZNF449 TIMM8A SLC10A3 UBQLN2 PPP1R2C TSR2 SNX12 MID1IP1 TMSB4X APEX2 MAGT1 VCX2 G6PD TIMM17B HNRNPH2 YIPF6 FLNA DKC1 FAM3A UTP14A LAS1L USP27X LDOC1 RNF113A CETN2 TAF9B GLA FAM50A RBM3 RAP2C ARMCX5 BGN PNMA5 IDH3G FUNDC2 LAMP2 HMGB3 NKAP RTL8B FAM199X NXT2 SPIN4 SSR4 RBMX2 PHKA1 PRPS2 EBP PDHA1 BEX4 PRPS1 RPL36A MORF4L2 RBMX PGK1 RPL10 SMIM10L2A COX7B TRO NSDHL BRWD3 BCAP31 VBP1 OGT CUL4B SLC6A8 HTATSF1 IRAK1 GSPT2 DLG3 ATP6AP1 HUWE1 TIMP1 THOC2 MAGEB2 CRIPTO3 NDUFA1 RTL8C RTL8A

Column: mmc5.xlsx-Sheet1-Ploidy_of_X-chromosome_RPKM_values_normalised_by_RPKM_median
Caption: significant differences between early and late naive cells were not identified (Figure 3D and **Table S4**)  Table S4: Analysis of X Chromosomal Ploidy in Early and Late Naive Cells, Related to Figure 3
Genes (65): RTL8C ARMCX3 DDX3X RNF113A COX7B TAF9B UBL4A RLIM UBQLN2 SSR4 PIM2 PSMD10 EIF1AX TMSB4X PDZD11 PBDC1 UBE2A BEX3 BEX4 RPL10 RPS4X NONO EIF2S3 LAGE3 HSD17B10 TSPAN6 PQBP1 MORF4L2 PLS3 EBP NXT2 TIMP1 RBBP7 NDUFA1 MAGEB2 PRDX4 TIMM17B MCTS1 HMGB3 CETN2 RPL39 TCEAL9 FTSJ1 UXT MAGED2 RBM3 TCEAL8 VBP1 ATP6AP2 SMC1A C1GALT1C1 SAT1 BEX2 VMA21 PGRMC1 SLC25A5 PDHA1 MOSPD1 NDUFB11 TIMM8A HCCS DKC1 RBMX RTL8A PGK1

Column: mmc3.xlsx-Sheet1-Comparison_of_X-linked_gene_expression_in_XIST_monoallelic_biallelic_and_negative_late_naive_cells
Caption: 26% cells (9 of 35) expressed XIST from both X chromosomes (Figure 2A and **Table S2**)  Table S2. Allelic Analysis of XIST Expression and Comparison of X-Linked Gene Expression in XIST-Monoallelic, -Biallelic, and -Negative Cells of Late Naive State, Related to Figure 2
Genes (31): RPL10 NDUFB11 RPL39 TCEAL9 PRDX4 TIMM8A NDUFA1 TMSB4X BEX4 RTL8C SAT1 HSD17B10 COX7B UBQLN2 PGK1 SSR4 BEX3 RBMX PSMD10 PGRMC1 MORF4L2 TCEAL8 LAGE3 C1GALT1C1 RBM3 RTL8A HMGB3 NONO PDHA1 SLC25A5 MCTS1

Column: mmc3.xlsx-Sheet1-Unnamed_38
Genes (31): TCEAL9 RNF113A MCTS1 TCEAL8 UXT PSMD10 NDUFA1 LAGE3 RTL8C HMGB3 SLC25A5 PRDX4 NDUFB11 NONO MORF4L2 PGK1 TIMM8A BEX4 PDHA1 UBQLN2 RPL39 RTL8A TMSB4X HSD17B10 SAT1 SSR4 RBM3 COX7B RPL10 RBMX C1GALT1C1

Column: mmc3.xlsx-Sheet1-Unnamed_50
Genes (35): BEX4 RPL10 RTL8A TCEAL9 PGK1 UBL4A UXT NDUFB11 NONO DKC1 TIMM17B RPL39 HMGB3 PDHA1 MCTS1 TCEAL8 HSD17B10 RBBP7 PDZD11 RBMX MORF4L2 PQBP1 RTL8C UBE2A PSMD10 NDUFA1 RBM3 TMSB4X TIMM8A LAGE3 PBDC1 SSR4 SAT1 BEX3 COX7B
